Paper: PMC8486773
Gene lists read by software from the paper's tables and supplementary files (Rummagene). Names were converted to human gene symbols, whatever the organism studied; row order is not kept.

Column: 41467_2021_26000_MOESM13_ESM.xlsx-Sheet1-Unnamed_2
Caption: and conditions exhibit the same trend in our time-course quantitative abundance dataset (Supplementary Data **10**)  Supplementary data 10
Genes (308): ABCA1, ACO1, ACOT9, ACSL1, ACSL4, ACSL5, ACY1, ADA, ADAM15, ADAR, ADGRL2, AFF1, AMPD3, ANKFY1, ANLN, APLP2, APOBEC3G, APOL2, ARHGAP11A, ARMCX3, ATAD2, B2M, BCAM, BLTP3A, BRD3, BUB1B, CALCOCO2, CASP1, CASP4, CBFB, CBX4, CCL5, CCNB1, CCNB2, CD14, CD300A, CD36, CD37, CD40, CDC20, CENPF, CEP131, CEP55, CETN3, CFDP1, CHAF1B, CHCHD2, CHMP1B, CKAP2, CLEC11A, CLK3, CMPK2, CMTR1, CTSD, CTSG, CTSL, CXCL10, CYBB, CYRIA, DAB2, DAPP1, DDX21, DDX60, DDX60L, DHRS9, DTX3L, ECH1, ECM1, ECPAS, EGFL7, EHD4, EIF2AK2, EIF4A1, EIF4H, ELOA, ENG, EPSTI1, ETNK1, FADS2, FAM107B, FBXO6, FCER1G, FERMT3, FTL, GBP2, GBP3, GBP4, GFI1, GLOD4, GLS, GPA33, GRK2, GSN, GTF2B, GTSF1, H1-10, H1-3, H2AC20, H2AX, H2AZ2, HCK, HELLS, HELZ2, HERC5, HINT3, HLA-A, HLA-B, HLA-C, HMMR, HMOX1, HOMER3, HSPB1, ICAM1, IFI16, IFI35, IFI44L, IFIH1, IFIT1, IFIT2, IFIT3, IFIT5, IL1B, IL1RN, IL4I1, IMPA2, INCENP, IPO7, IRF7, IRF8, ISG15, ISG20, ITGAX, JUNB, KDM4A, KIF20B, KIF22, KIF2C, KIFC1, KPNA1, KYNU, LACC1, LACTB, LAIR1, LAP3, LAPTM5, LPXN, LRRC20, LSP1, LYSMD2, LYZ, MARCKS, MCEMP1, MCL1, ME1, MEF2D, MEFV, MGMT, MIF4GD, MKI67, MLKL, MMP14, MMP9, MOV10, MPG, MT2A, MTHFD2, MVP, MX1, MX2, N4BP1, NADK, NAMPT, NAPA, NARF, NCAM2, NDC80, NFKB1, NHERF1, NMI, NPC1, NT5C3A, NUB1, NUCB1, NUF2, NUP153, NUSAP1, OAS1, OAS2, OAS3, OASL, OPTN, OXR1, PAFAH1B3, PALM, PARP10, PARP12, PARP14, PARP4, PARP9, PCLAF, PDCD4, PEX19, PIK3AP1, PLA2G15, PLA2G4A, PLD4, PLEK, PLEKHO2, PLIN2, PLSCR1, PML, PNPT1, POLD3, PPT1, PRC1, PREPL, PRMT1, PROS1, PSAP, PSAT1, PSME3IP1, PSTPIP2, PTPN18, PTPRE, PTPRF, RAB13, RACGAP1, RET, RFTN1, RIGI, RNASEH2A, RNASEH2B, RNASET2, RNF181, RPS6KA4, RRM1, RRM2, RSAD2, RTN1, SAMD9, SAMD9L, SAMSN1, SASH1, SASS6, SELENOS, SGTB, SH3PXD2B, SLC2A1, SLC30A1, SMG7, SOD2, SP100, SP110, SP140L, SPATS2L, SPC24, SPG21, SPN, SPTBN1, SQOR, SQSTM1, SRC, SRGN, SRP9, ST14, STAT2, STAT3, STMN1, SYNJ1, TACC3, TAP1, TAP2, TAPBP, TCEA1, THEMIS2, THYN1, TIMM8B, TK1, TLR2, TMOD1, TMX2, TNFAIP2, TNFAIP8, TNPO1, TOP2A, TOR1B, TPM1, TPX2, TRIM14, TRIM21, TXNIP, TYMP, TYMS, UBA7, UBAP2L, UBE2J1, UHRF1, UHRF2, VAMP8, VAT1, VIM, VLDLR, WARS1, WDHD1, ZC3HAV1, ZEB2, ZNFX1, ZWINT

Column: 41467_2021_26000_MOESM11_ESM.xlsx-Data-Unnamed_1
Caption: in probability space. High confidence movements were identified for 253 proteins out of the 32**8**  Supplementary data 8
Genes (250): ABHD17A, ABL1, ACOT1, ACSL4, ACTG2, ADAM9, ADAMTS2, ADAP1, ADSL, AGA, AHCYL1, AKT1S1, ALDH9A1, ANXA4, AP1G1, APBB1IP, ARF6, ARHGAP18, ARHGEF2, ARL2, ATP5F1E, BDH1, BID, BLTP3B, BRD7, BSG, BZW1, C19orf53, C2CD5, CAD, CALCOCO2, CCDC134, CCR1, CDC42, CFD, CGAS, CHMP2B, CHST11, CHTF8, CKAP2, CLEC11A, CLIC4, CNIH4, COPZ1, CORO1C, COX7C, CPNE2, CROCC, CTDSPL2, DAB2, DAPK3, DDB1, DDX23, DENND4B, DNPEP, DOCK5, DTYMK, DYNC1LI2, DYNLL1, EIF2A, EIF3A, EIF3B, EIF3CL, EIF3E, EIF3F, EIF3G, EIF3I, EIF3J, EIF3K, EIF3L, EIF3M, EIF4A1, EIF4A2, EIF4B, EIF4E2, ELMO2, ELOA, EML4, ENSA, EVI2B, FAM219B, FASTKD1, FCHO2, FHOD1, FIBP, FRY, GAPDH, GNAI3, GNAQ, GPD1L, GPS1, GPX1, GPX4, GSK3A, HACD2, HAGH, HDAC1, HEBP1, HGS, HK2, HNRNPH1, HTATSF1, IFI35, IGFBP7, IL1RAP, IST1, JUP, KARS1, KHSRP, KIAA2013, KPNA2, LARP4B, LASP1, LPP, LRCH4, LRRC8A, LSM7, LUZP1, MAN1B1, MAP7D3, MED22, MGST2, MIEF1, MRPL14, MRPL43, MRPL54, MRPS21, MSN, MTFMT, MVP, MYO1E, NDUFAF1, NF2, NIF3L1, NUCLEOLIN, NUP85, NUS1, OSBPL1A, P4HTM, PALM, PAPOLA, PAXX, PCYT1A, PDCD10, PDF, PDLIM4, PHF3, PIK3R4, PKD2, PLEK, PLPBP, PNKD, POLR1E, POLR2B, PPFIBP1, PPIP5K2, PPP1R9B, PPP2R5E, PPP3CA, PRKAR2B, PROSER2, PRR11, PSD4, PSEN2, PTRHD1, PURA, QDPR, RAB14, RAB23, RAB31, RAB32, RAB35, RAB4A, RAB4B, RAB5A, RAB6B, RAB7A, RAB8A, RAB9A, RAC1, RALBP1, RBBP4, RHOA, RHOC, RIDA, RNF167, RPUSD4, RRP15, RUVBL2, SCAMP2, SCARB1, SDF4, SEC11A, SEC24A, SIRT5, SLC12A6, SLC38A2, SMNDC1, SNTB2, SORBS3, SPART, SPECC1, SPG21, SPR, SPRYD7, SQSTM1, SRGAP2C, SRP9, STRN, STUB1, SV2A, SYTL4, TARDBP, THBS1, TJAP1, TM9SF1, TM9SF3, TMED5, TMEM160, TMEM165, TMEM41A, TMEM51, TMEM87A, TOLLIP, TOM1, TPCN1, TPR, TRABD, TRAF2, TRAM2, TRAPPC3, TRIP6, TRMT112, TRUB2, TSG101, TWSG1, UBE2G2, UBE4A, UBQLN2, UQCR10, USP6, UXS1, VKORC1L1, VPS26B, WASHC5, WIPF1, XPNPEP3, XPO5, YES1, ZYX

Column: 41467_2021_26000_MOESM5_ESM.xlsx-FunctionalGroups-Unnamed_3
Caption: A substantial number of downregulated proteins at **2**  Supplementary data 2
Genes (73): AMPD3, ANKFY1, BRD3, BUB1B, CCNB1, CCNB2, CDC20, CENPF, CEP131, CEP55, CETN3, CHAF1B, CHMP1B, CKAP2, DAB2, ECM1, FADS2, FERMT3, FTL, GSN, H1-10, H1-3, H2AC20, H2AX, H2AZ2, HCK, HELLS, ICAM1, KIF20B, KIF2C, KIFC1, LACC1, LAPTM5, LPXN, MARCKS, MEFV, MMP14, MMP9, MPG, NAPA, NARF, NDC80, NPC1, NUB1, NUF2, NUSAP1, POLD3, PSTPIP2, RAB13, RFTN1, RNASEH2A, RNASEH2B, RRM1, RRM2, SAMSN1, SH3PXD2B, SPC24, SRC, ST14, STMN1, SYNJ1, TACC3, TMOD1, TOP2A, TPM1, TPX2, TRIM21, UHRF1, VAMP8, VIM, WARS1, WDHD1, ZWINT

Column: 41467_2021_26000_MOESM12_ESM.xlsx-Results_from_literature_search-Unnamed_1
Caption: identified for 253 proteins out of the 3288 proteins analysed, of which 112, 62, 4**9**  Supplementary data 9
Genes (251): ABHD17A, ABL1, ACOT1, ACSL4, ACTG2, ADAM9, ADAMTS2, ADAP1, ADSL, AGA, AHCYL1, AKT1S1, ALDH9A1, ANXA4, AP1G1, APBB1IP, ARF6, ARHGAP18, ARHGEF2, ARL2, ATP5F1E, BDH1, BID, BLTP3B, BRD7, BSG, BZW1, C19orf53, C2CD5, CAD, CALCOCO2, CCDC134, CCR1, CDC42, CFD, CGAS, CHMP2B, CHST11, CHTF8, CKAP2, CLEC11A, CLIC4, CNIH4, COPZ1, CORO1C, COX7C, CPNE2, CROCC, CTDSPL2, DAB2, DAPK3, DDB1, DDX23, DENND4B, DNPEP, DOCK5, DTYMK, DYNC1LI2, DYNLL1, EIF2A, EIF3A, EIF3B, EIF3CL, EIF3E, EIF3F, EIF3G, EIF3I, EIF3J, EIF3K, EIF3L, EIF3M, EIF4A1, EIF4A2, EIF4B, EIF4E2, ELMO2, ELOA, EML4, ENSA, EVI2B, FAM219B, FASTKD1, FCHO2, FHOD1, FIBP, FRY, GAPDH, GNAI3, GNAQ, GPD1L, GPS1, GPX1, GPX4, GSK3A, HACD2, HAGH, HDAC1, HEBP1, HGS, HK2, HNRNPH1, HTATSF1, IFI35, IGFBP7, IL1RAP, IST1, JUP, KARS1, KHSRP, KIAA2013, KPNA2, LARP4B, LASP1, LPP, LRCH4, LRRC8A, LSM7, LUZP1, MAN1B1, MAP7D3, MED22, MGST2, MIEF1, MRPL14, MRPL43, MRPL54, MRPS21, MSN, MTFMT, MVP, MYO1E, NDUFAF1, NF2, NIF3L1, NUCLEOLIN, NUP85, NUS1, OSBPL1A, P4HTM, PALM, PAPOLA, PAXX, PCYT1A, PDCD10, PDF, PDLIM4, PHF3, PIK3R4, PKD2, PLEK, PLPBP, PNKD, POLR1E, POLR2B, PPFIBP1, PPIP5K2, PPP1R9B, PPP2R5E, PPP3CA, PRKAR2B, PROSER2, PRR11, PSD4, PSEN2, PTRHD1, PURA, QDPR, RAB14, RAB23, RAB31, RAB32, RAB35, RAB4A, RAB4B, RAB5A, RAB6B, RAB7A, RAB8A, RAB9A, RAC1, RALBP1, RBBP4, RHOA, RHOC, RIDA, RNF167, RPUSD4, RRP15, RUVBL2, SCAMP2, SCARB1, SDF4, SEC11A, SEC24A, SEPTIN11, SIRT5, SLC12A6, SLC38A2, SMNDC1, SNTB2, SORBS3, SPART, SPECC1, SPG21, SPR, SPRYD7, SQSTM1, SRGAP2C, SRP9, STRN, STUB1, SV2A, SYTL4, TARDBP, THBS1, TJAP1, TM9SF1, TM9SF3, TMED5, TMEM160, TMEM165, TMEM41A, TMEM51, TMEM87A, TOLLIP, TOM1, TPCN1, TPR, TRABD, TRAF2, TRAM2, TRAPPC3, TRIP6, TRMT112, TRUB2, TSG101, TWSG1, UBE2G2, UBE4A, UBQLN2, UQCR10, USP6, UXS1, VKORC1L1, VPS26B, WASHC5, WIPF1, XPNPEP3, XPO5, YES1, ZYX
